Gene lists read by software from the paper's tables and supplementary files (Rummagene). Names were converted to human gene symbols, whatever the organism studied; row order is not kept.

Genes (8): IL6, VEGFA, IL18, AGER, TNFSF14, IL10, CCL2, PIGF
Column: cells-11-02376.nxml--Serum_Cytokine
Caption: comparing patients (PCS and PCS/CFS) to HC individuals in terms of serum cytokine concentrations (**Table 2**)  Concentration of serum cytokines across patient and control groupssCD40LIL-6IL-10IL-18MCP-1PIGFsRAGEsST2sVEGFRTGF-β1TNF-αTNFSF14VEGF

Paper: PMC9367589
